Paper: PMC5187781
Source: Rummagene, which extracts columns of genes from supplementary tables. Genes are given as human symbols even where the study used another organism, and not in the table's order.

Column: ijms-17-01981.nxml--NF
Caption: extracted from the 20 RCTs [27,28,31,35,36,37,38,39,40,41,42,43,44,45,46,47,48,49,50,51] included in the present review are reported in **Table 3**  Outcome data extracted from included studies using neurotrophic factors in human trialsCNTFIGF-INGFBDNFGDNFCNTF3 CNTF4
Genes (5): NGF CNTF GDNF BDNF IGF1
